Source: Rummagene, which extracts columns of genes from supplementary tables. Genes are given as human symbols even where the study used another organism, and not in the table's order.

Genes (10): GAPDH, GATA3, IL10, IL4, IL5, LTA, STAT4, STAT6, TBX21, TNF
Column: 1471-2172-7-18.nxml--Gene
Caption: For antigen recall experiments, **1**  Primers for Real-Time PCR1GAPDHIFNγTNFLTAIL-4IL-5TGFβ1IL-10GATA3T-betFox-p3STAT4STAT6

Paper: PMC1559719
